Paper: PMC8423744
Gene lists read by software from the paper's tables and supplementary files (Rummagene). Names were converted to human gene symbols, whatever the organism studied; row order is not kept.

Column: 41598_2021_Article_97430.nxml--Target_gene
Caption: chain reaction (qPCR). cDNA was synthesized as previously described16. All cDNA reactions were diluted **2**  Primer pairs used for qPCRCOL8A1IL13RA2KRT3MSX2ODAMPNOCSFRP2SPP1SULF1TNFRSF11BWIF1RPL13A*76
Genes (11): COL8A1, IL13RA2, KRT3, MSX2, ODAM, PNOC, SFRP2, SPP1, SULF1, TNFRSF11B, WIF1

Column: 41598_2021_97430_MOESM1_ESM.xlsx-S2_DE_genes_CAAvsHGIN-Unnamed_1
Caption: and sex, representing 20 CAA,12 COSCC, and 5 HGIN samples (Table 1, Supplemental Table **S1**)  Supplementary Tables
Genes (1107): A2ML1, ABCA1, ABCA12, ABCA7, ABCC4, ABCC5, ABCC9, ABCG4, ABHD6, ABTB3, ACADL, ACE2, ACSL4, ACTC1, ACTN1, ACVRL1, ADA2, ADAM15, ADAM19, ADAM28, ADAMTS1, ADAMTS17, ADAMTS2, ADAMTS5, ADAMTS7, ADAP2, ADCY3, ADD2, ADGRA3, ADGRB2, ADGRF4, ADGRF5, ADGRL4, ADGRV1, ADH4, ADORA2B, ADRB2, AFAP1L2, AGPAT4, AIF1, ALCAM, ALDH1A3, ALDH1L2, ALOX15B, AMDHD1, AMPD3, ANGPT1, ANGPTL2, ANK2, ANKK1, ANKRD35, ANKRD6, ANO6, ANO8, ANOS1, ANTXR1, ANTXR2, AP1S3, APBB1IP, AQP3, ARAP2, ARG1, ARHGAP24, ARHGAP28, ARHGAP29, ARHGAP31, ARHGAP44, ARHGAP8, ARHGEF10L, ARHGEF17, ARHGEF26, ARHGEF37, ARHGEF4, ARHGEF40, ARHGEF9, ARL4A, ARL4C, ARMCX1, ARMCX2, ARSB, ASAH1, ASB13, ASNS, ATF3, ATG4D, ATL2, ATP12A, ATP13A4, AXL, B3GNT7, B4GALNT3, B4GALNT4, BAG3, BAIAP2, BATF, BATF3, BCAM, BCAR3, BCKDHB, BCL2, BDH1, BEGAIN, BEX3, BGLAP, BGN, BHLHE41, BICD2, BICDL2, BIN2, BIRC3, BLNK, BMP4, BPI, BRSK1, BSPRY, BST2, BTG1, BTG2, C1QA, C1QB, C1QC, C1QTNF6, C1R, C1S, C1orf116, C1orf21, C1orf216, C1orf56, C3, C3AR1, C4BPA, C5orf46, C6orf132, CA13, CA2, CACNA1D, CADM1, CALD1, CALML3, CAMK1, CAMK1D, CAMKK1, CAMSAP3, CAPN5, CARD11, CARHSP1, CARMIL2, CASTOR1, CAT, CAV1, CBR3, CBX4, CBX8, CCDC170, CCDC3, CCDC6, CCDC8, CCDC80, CCDC88A, CCL4, CCL5, CCN2, CCR6, CCR7, CD163, CD2, CD200, CD36, CD3D, CD3E, CD3G, CD40, CD48, CD53, CD74, CD79A, CD82, CD83, CD86, CD93, CDH11, CDH13, CDH5, CDK18, CDKN2A, CELSR1, CEMIP2, CEND1, CEP170, CEP170B, CERS4, CFAP69, CFTR, CGN, CHD7, CHL1, CHST1, CHST14, CHST2, CIAPIN1, CIITA, CLEC2D, CLEC3A, CLIP2, CLIP3, CLIP4, CLSTN3, CLTB, CMTM3, CNFN, CNP, COL12A1, COL15A1, COL16A1, COL21A1, COL4A1, COL4A2, COL5A1, COL5A2, COL5A3, COL6A3, COL8A1, COL8A2, COQ8A, CORO2A, CPA6, CPEB2, CRABP2, CRACDL, CRYL1, CSF2RB, CSGALNACT1, CSPG4, CST6, CTHRC1, CTNNBIP1, CTSC, CTSH, CTSK, CTSS, CWH43, CX3CR1, CXCL14, CXCR4, CYBB, CYFIP2, CYGB, CYP1B1, CYP2F1, CYP2S1, CYP39A1, CYP4F22, CYP4V2, CYRIA, CYTH4, CYTIP, DACT1, DCHS1, DDR2, DENND5A, DHRS4, DHX32, DIXDC1, DLC1, DLG5, DMRT2, DNAJA4, DNMBP, DOC2B, DOCK10, DOCK2, DOCK8, DPP4, DPT, DPY19L3, DPYSL2, DPYSL3, DSE, DSG1, DSTN, DTX4, DUOX1, DUOX2, DUOXA1, DUSP4, DUSP6, DYNC1LI1, DYNLL1, DYRK3, DYSF, DZIP1, EBF1, EDIL3, EDNRB, EEF2K, EFEMP1, EFEMP2, EGR1, EHF, EIF5A2, EIF6, ELL2, ELMO1, ELN, ELOVL4, EMCN, EMP2, EMP3, ENDOU, ENO2, ENPP1, ENPP2, ENPP4, ENPP5, ENTPD2, ENTPD3, ENTREP1, EOGT, EPB41L2, EPB41L3, EPB41L4A, EPDR1, EPHB3, EPHB6, EPHX2, EPHX3, EPN3, EPS8, EPS8L1, ERAP1, ERBB3, ESM1, ESRP1, ESRP2, ESYT3, ETS1, ETV1, ETV4, ETV5, EVA1A, EXPH5, F5, FADS2, FAM114A1, FAM13A, FAM13C, FAM162A, FAM167A, FAM181B, FAM20A, FAM3B, FAM78A, FAP, FARP1, FAT1, FBLIM1, FBLN1, FBLN2, FBLN5, FBLN7, FBN1, FBP1, FCGR1A, FCGRT, FCMR, FERMT2, FERMT3, FES, FFAR2, FGF1, FGF13, FGFBP1, FGFR1, FGFR3, FGL2, FHL1, FHOD1, FHOD3, FIBIN, FJX1, FKBP10, FKBP7, FLI1, FLRT2, FLT1, FLT3, FLT4, FMNL2, FN1, FNDC1, FNDC3B, FOLH1, FOLR2, FOS, FOSB, FOSL1, FOXN1, FOXP2, FREM1, FST, FSTL1, FXYD1, FXYD6, FYN, FZD1, FZD10, FZD2, FZD5, FZD7, GABRA1, GADD45A, GADD45G, GALNT18, GALNT2, GAS6, GCAT, GCLC, GCNT1, GDA, GDF11, GDPD2, GGCT, GGT6, GIPC1, GJB3, GJB5, GJB6, GLDC, GLDN, GLI3, GNB3, GNG2, GNG5B, GPAM, GPC3, GPC4, GPD1L, GPR132, GPR160, GPR65, GPR68, GPRASP2, GPRC5B, GPRC5C, GPX2, GPX8, GRB7, GREB1, GRHL1, GRHL3, GRIK5, GRK3, GRM2, GTF2A1L, GUCY1A1, GUCY1B1, GXYLT2, GZMK, H2AJ, HAL, HAPLN1, HAPLN3, HAVCR1, HCLS1, HDAC5, HEBP2, HEG1, HHIPL1, HMOX1, HOPX, HPGD, HPN, HSD17B2, HSPB8, HSPG2, HTRA1, ICOS, ICOSLG, ID3, IDI1, IER2, IFTAP, IGDCC4, IGF2, IGFBP2, IGFBP3, IGFBP4, IGSF9, IL12RB2, IL13RA2, IL18, IL18RAP, IL1R1, IL20RA, IL20RB, IL21R, IL22RA1, IL2RA, IL2RB, IL33, IL36B, IL38, IMPA2, INPP5D, INSYN1, IQGAP2, IRAG2, IRF4, IRF8, ITGA11, ITGA4, ITGA5, ITGAV, ITGAX, ITGB8, ITGBL1, ITK, ITM2C, ITPRIP, JAK3, JCAD, JUN, JUNB, KANK1, KANK2, KAZALD1, KCNC4, KCNJ15, KCNK1, KCNK7, KCNQ2, KCTD12, KCTD9, KIF13A, KIF21A, KIF3C, KIRREL1, KIT, KLC3, KLF3, KLF4, KLF5, KLHL5, KLHL8, KLK10, KLK13, KLK8, KLRG1, KRABD3, KRT10, KRT19, KRT23, KRT3, KRT78, KRT79, KRT80, LAD1, LAG3, LAMA3, LAMA4, LAMB1, LAMB4, LAMC1, LAMC2, LAPTM5, LARS2, LAT2, LCP1, LETM2, LGALS1, LGALS3, LGALSL, LIF, LIMS2, LMAN1, LMCD1, LMO7, LOX, LPGAT1, LPL, LRAT, LRATD1, LRRC8C, LRRC8E, LRRN1, LRRN4CL, LTB4R, LTBP1, LUM, LYN, LYPD6, LZTS1, MACROD1, MAMDC2, MAML2, MAN1A1, MAN1C1, MAN2A2, MAOA, MAP1B, MAP1S, MAP3K1, MAP7D2, MAP7D3, MAPK13, MAPK8IP1, MARCKSL1, MCAM, MDFI, MEF2C, MELTF, MFAP3L, MFGE8, MFHAS1, MFSD6, MGAT5B, MGLL, MGST1, MICAL1, MILR1, MINK1, MKNK2, MMP1, MMP11, MMP13, MMP2, MOCOS, MOCS1, MOV10, MOXD1, MPDZ, MPEG1, MPP7, MPPED2, MRC2, MSRB3, MTCL2, MTUS1, MUC22, MVB12B, MXD1, MXRA8, MYH10, MYH14, MYL9, MYLIP, MYLK, MYO1B, MYO1F, MZB1, NBEAL2, NCALD, NCKAP1L, NCOA3, NCOR2, NDN, NDNF, NDRG2, NDST3, NECTIN4, NEDD4, NEDD9, NEK6, NES, NF1, NFAT5, NFATC1, NFATC2, NGEF, NIBAN1, NICOL1, NID1, NID2, NIPAL1, NIPAL4, NKPD1, NNT, NOL4L, NOTCH3, NOVA1, NPL, NPPC, NPR2, NPTX2, NPTXR, NQO1, NR4A1, NR4A2, NRCAM, NRP1, NTF3, NTN4, NTRK2, NTRK3, NUAK2, OAF, OBSL1, OGFRL1, OLFML2B, OLFML3, ORAI2, OSGIN1, OTUB1, OTUD1, OTX1, P2RY1, P3H1, P3H2, P3H3, P4HA3, PACSIN1, PADI1, PAK4, PALD1, PALM, PALM2AKAP2, PAM, PAPPA, PAPSS2, PAQR6, PARP15, PARP8, PARVG, PCDH1, PCDH18, PCDH20, PCNX4, PCP4L1, PCSK1, PCSK6, PDE3B, PDE4B, PDE7B, PDGFA, PDGFD, PDGFRA, PDGFRB, PDIA2, PDIA5, PDLIM3, PDPN, PDZK1IP1, PECAM1, PFN2, PHLDB1, PHLDB3, PID1, PIK3AP1, PIK3CG, PIK3R1, PIM1, PINLYP, PKNOX2, PKP2, PKP3, PLA2G4A, PLA2G4E, PLA2R1, PLAUR, PLB1, PLBD1, PLCB1, PLCB2, PLCE1, PLCG2, PLD4, PLEK, PLEKHA2, PLEKHG6, PLEKHH3, PLEKHO1, PLEKHO2, PLOD2, PLOD3, PLVAP, PLXDC1, PLXNA2, PLXND1, PMEPA1, PMP22, PMVK, PNOC, PODXL, POF1B, PON3, POSTN, POU2AF1, POU3F1, PPBP, PPFIA3, PPM1H, PPP1R16B, PRDX4, PRELP, PREX1, PRKCQ, PROB1, PRODH, PROM1, PRR5, PRSS35, PSMB8, PSTPIP2, PTN, PTPN13, PTPN7, PTPN9, PTPRC, PTPRD, PTPRJ, PTPRM, PTPRS, PTPRU, PXDN, RAB25, RAB31, RAB3IL1, RAPGEF3, RAPGEF5, RARG, RARRES1, RASA3, RASAL1, RASGRP3, RASL12, RASSF2, RBBP8, RBFOX1, RBP1, RCN1, RCN3, RDX, REEP4, RELL1, RELN, RFTN1, RGL1, RGS10, RGS11, RGS20, RGS5, RHBDF2, RHBDL3, RHBG, RHOBTB3, RHOU, RHOV, RIPK4, RNF157, ROBO3, ROR1, ROR2, RORA, RPGR, RPL4, RSBN1L, RTL5, RTN4RL1, RUNX3, RUSC2, RYK, S1PR1, SAA1, SACK1B, SACK1C, SACK1F, SACK1G, SACK1H, SAMD4A, SAMSN1, SASH3, SATB2, SBK1, SCARA5, SCNN1A, SCNN1B, SCNN1G, SDK1, SDR16C5, SELENBP1, SELPLG, SEMA3C, SEMA3D, SEMA3F, SEMA6D, SEPTIN5, SEPTIN6, SERPINB1, SERPINE1, SERPINF1, SERPING1, SERPINH1, SESN1, SFMBT2, SFRP4, SGCE, SGK1, SH2D5, SH3D19, SH3KBP1, SH3PXD2B, SH3RF1, SH3RF2, SHISA2, SHROOM1, SIK1, SLAMF7, SLC11A1, SLC12A2, SLC16A14, SLC16A5, SLC16A9, SLC19A3, SLC22A17, SLC22A23, SLC23A1, SLC23A2, SLC24A3, SLC25A25, SLC25A29, SLC2A10, SLC2A5, SLC37A2, SLC39A10, SLC39A14, SLC41A2, SLC43A2, SLC46A3, SLC4A3, SLC52A3, SLC66A3, SLC68A1, SLC6A4, SLC6A9, SLCO2A1, SLCO2B1, SLIT2, SLIT3, SLITRK6, SMAD9, SMARCA1, SMOC2, SMPDL3A, SMPDL3B, SNCG, SNX10, SNX21, SOCS2, SORBS2, SORCS1, SOX9, SPHKAP, SPI1, SPINK5, SPOCK2, SPP1, SPPL3, SPRR3, SPRY1, SPRY2, SPRY4, SPTBN2, SRCIN1, SREBF1, SSPN, ST6GAL1, ST6GAL2, STAB1, STAP2, STARD13, STING1, STK10, STK17B, STK39, STON2, STXBP1, STXBP5, SULF1, SULT2B1, SUSD2, SVEP1, SYNE1, SYNE3, SYT8, TAC1, TACC1, TAGAP, TAGLN, TAS1R2, TBC1D1, TBKBP1, TCIRG1, TDRD7, TEAD1, TECPR1, TENM3, TENM4, TENT5B, TES, TESPA1, TFAP2C, TFPI, TGFB1I1, TGFBR2, TGM1, TGM2, TGM3, TGM7, THBS1, THBS2, THEM5, THY1, TIMP3, TINAGL1, TLR1, TLR7, TM4SF18, TMBIM1, TMEM102, TMEM119, TMEM132A, TMEM156, TMEM184A, TMEM218, TMEM40, TMEM45A, TMEM54, TMEM59L, TMPRSS11B, TMPRSS11D, TMPRSS11E, TMPRSS13, TMPRSS6, TNC, TNFAIP3, TNFRSF11B, TNFRSF17, TNFRSF18, TNFRSF19, TNFRSF1B, TNIK, TNIP3, TNNI2, TOB1, TPM1, TPM2, TRAM1L1, TRAM2, TRANK1, TRAPPC6A, TRIB2, TRIM13, TRIM22, TRIM29, TRIM34, TRPC1, TRPV2, TSPAN12, TSPAN15, TSPAN2, TSPAN33, TSPAN5, TSPAN9, TST, TTC22, TTC34, TTLL12, TUBB2B, TXN, TXNDC5, TXNRD1, TYRO3, UBE2QL1, UCHL1, UGDH, URAD, VASH1, VAV1, VCAM1, VCAN, VIM, VSIG10L, VSIG4, VSIG8, VWA2, VWA5A, WAS, WDFY4, WDR47, WDR62, WIPF1, WNT7B, XDH, YBX3, ZAP70, ZBTB7B, ZCCHC24, ZEB1, ZEB2, ZFP36, ZFP36L1, ZNF185, ZNF396, ZNF423, ZNF596, ZNF77, ZNF827

Column: 41598_2021_97430_MOESM1_ESM.xlsx-S3_DE_genes_CAAvsCOSCC-Unnamed_1
Caption: and sex, representing 20 CAA,12 COSCC, and 5 HGIN samples (Table 1, Supplemental Table **S1**)  Supplementary Tables
Genes (374): A2M, A4GALT, ABCA7, ABCG4, ABLIM2, ABLIM3, ACSL4, ADA, ADAM12, ADAMTS14, ADAMTS18, ADAMTSL3, ADGRA3, ADGRD1, ADRB2, AFF4, AGPAT4, AKAP6, ANKH, ANKRD13D, ANKRD22, ANKRD6, ANKRD9, ANLN, APOBR, APOC1, APOD, AQP5, ARID3A, ARMCX2, ARRDC1, ASIP, ATAD2, ATF3, ATP13A4, ATP6V1B1, B3GNT7, BHLHE41, BMP4, BNC2, BOC, BPIFB4, BTBD19, C17orf58, C21orf91, C3, C4BPA, C5orf46, CA2, CALML3, CAMSAP3, CARHSP1, CAV1, CBX8, CCL20, CCN5, CD36, CDH13, CDH6, CDK6, CDO1, CFAP69, CFTR, CHCT1, CILP2, CLDN3, CLDN4, CLSTN3, COL14A1, COL22A1, COMP, CP, CRABP2, CRACR2B, CRTAC1, CSF3R, CSPG4, CST6, CSTB, CTTNBP2, CYP24A1, CYP2S1, CYP39A1, CYP4F22, DDIT4L, DEGS2, DIO2, DIPK2A, DLG2, DNASE1L3, DUSP2, DUSP4, EDNRB, ELF3, ELK4, ELOVL4, ENDOU, ENO2, EPHA4, EPHB3, EPHX3, EPN3, EPS8L1, ESRP2, EYA2, F5, FAAH, FABP3, FADS1, FADS2, FADS3, FAM167A, FAM171A1, FAM180A, FAM20A, FARP1, FAT2, FBLN5, FGF14, FNDC1, FSTL3, FXYD1, FZD1, FZD2, FZD4, FZD7, GABRA1, GADD45G, GALNT12, GAREM1, GAS6, GATA3, GCNT2, GDPD3, GFI1B, GLDC, GLI1, GMPR, GNAI1, GPC3, GPC4, GPD1L, GPRC5C, GRB7, GRINA, GUCY1A1, HAL, HAS3, HGF, HLF, HNMT, HSD11B2, HSD17B14, HTRA3, ICOS, IER5L, IFI6, IGDCC4, IGF2BP2, IGFBP5, IGSF9, IL13RA2, IL17B, IL2RA, IL33, INHBA, INHBB, INSIG1, ITGA10, ITGA7, JAK2, KCNJ15, KLK8, KMT2A, KRT10, KRT23, KRT3, KRT79, KRT80, L3MBTL4, LAD1, LBX2, LDLR, LIF, LIMCH1, LLGL2, LMO7, LOXL3, LRATD1, LRP8, LRRN1, LTF, MAL, MAP2, MAPKBP1, MARK4, MASP1, MATN2, MCTP2, MEGF6, MEOX2, MISP, MKNK2, MMP11, MMP13, MMP9, MOCS1, MSX2, MUC1, MUC13, MUC20, MUC4, MXRA8, MYBL1, MYO3A, MYOC, NCCRP1, NCF1, NDST3, NEDD9, NEIL1, NEO1, NGFR, NIPAL1, NOVA1, NPTX1, NPTX2, NR1H3, NR4A2, NRG2, NTF3, NTN4, NTRK2, NUPR1, NXT2, NYAP1, ODAM, PADI1, PADI2, PAK4, PALM, PAPPA, PAQR6, PCDH1, PCDH20, PDE4B, PDK4, PDZK1IP1, PEG3, PHLDB2, PHLDB3, PIM1, PLA2G15, PLA2R1, PLCB1, PLCE1, PLEKHA6, PMEPA1, POPDC1, PPBP, PPFIA3, PRDX6, PRKACB, PRKCQ, PROM1, PTGIS, RAB32, RAP2B, RAPGEF5, RASAL1, RBBP8, RCOR2, RDH16, REEP2, RGL3, RHOU, RHPN1, ROBO3, ROR2, S100P, SACK1A, SACK1H, SCD, SCNN1B, SCNN1G, SCUBE3, SDK1, SDK2, SEC14L4, SELE, SEMA3A, SEMA5A, SEMA7A, SEPTIN5, SERPINB10, SERPINB13, SFRP2, SH3BGRL3, SH3RF1, SIDT1, SIX1, SIX4, SLC11A1, SLC14A1, SLC16A11, SLC16A3, SLC35G1, SLC5A8, SLC6A2, SLC7A11, SLC9A9, SLITRK6, SMARCA1, SNAI1, SNCG, SNTB2, SOCS2, SORCS1, SPOCK2, SPON2, SPP1, SPTLC3, SQLE, ST14, ST3GAL4, ST3GAL6, STC1, STEAP2, STON2, STRA6, STXBP1, SULF1, SULT2B1, SYNM, SYT8, SYTL5, TCIRG1, TENM4, TESC, TFPI2, TGM2, TIMP3, TJP3, TLE2, TLE4, TM7SF2, TMEM163, TMEM184A, TMPRSS13, TNC, TNFAIP3, TNFRSF11B, TNIP3, TNNI2, TPD52L1, TSC22D4, TSPAN14, TSPAN6, UBE2QL1, UNC5B, UPK1B, URAD, VWA2, VWA5A, WIF1, WNT5B, WNT7B, XPC, YPEL3, ZKSCAN1, ZMYND8, ZNF596, ZNF704, ZNRF3

Column: 41598_2021_97430_MOESM1_ESM.xlsx-S4_DE_genes_COSCCvsHGIN-Unnamed_1
Caption: and sex, representing 20 CAA,12 COSCC, and 5 HGIN samples (Table 1, Supplemental Table **S1**)  Supplementary Tables
Genes (828): ABCA13, ABCG1, ABI2, ABR, ACP5, ACSL1, ACSL4, ACTC1, ACVRL1, ADA, ADAM19, ADAM28, ADAMTS14, ADAMTS17, ADAMTS2, ADAMTS5, ADAMTS7, ADAP1, ADAP2, ADCY3, ADGRA2, ADGRB2, ADGRD1, ADGRF1, ADGRF5, ADGRV1, ADRB2, AFAP1, AFAP1L2, AGPAT4, AIF1, AIFM2, AKAP6, AKR1B1, ALCAM, ALDH1A3, ALDH1L2, ALOX15B, AMPD3, ANGPT1, ANK2, ANKH, ANKK1, ANTXR2, AOAH, AP1S3, APBB1IP, APLP1, APOBR, APOD, ARAP2, ARAP3, ARG1, ARHGAP24, ARHGAP28, ARHGAP29, ARHGAP31, ARHGAP4, ARHGAP6, ARHGAP8, ARHGEF17, ARHGEF37, ARHGEF4, ARHGEF40, ARHGEF9, ARID3A, ARL4A, ARPC1B, ARSB, ASAH1, ASIP, ATF3, ATL2, AXL, B3GNT7, B4GALNT4, B4GALT1, BATF, BCAM, BCL2, BGLAP, BGN, BICD2, BIRC3, BMPR1B, BOC, BPI, BRSK1, BTG1, BTG2, C17orf58, C1QA, C1QB, C1QC, C1QTNF6, C1orf21, C1orf216, C21orf91, C3AR1, CA11, CA13, CALD1, CALML3, CALML5, CAMK1D, CAMKK1, CARD11, CARMIL2, CBR3, CCDC170, CCDC80, CCDC88A, CCL4, CCL5, CCL8, CCM2, CCN2, CCN5, CCR6, CD163, CD200, CD248, CD302, CD36, CD38, CD40, CD63, CD79A, CD83, CD86, CD93, CDH11, CDK18, CDK6, CDKN2A, CDO1, CDON, CEMIP2, CEP170, CGNL1, CHI3L1, CHN2, CHST1, CHST11, CILP2, CLCA2, CLDN3, CLEC2D, CLIP2, CLIP3, CLIP4, CLTB, CMTM3, CMTM7, CNN3, CNP, COL11A1, COL11A2, COL14A1, COL15A1, COL21A1, COL4A1, COL4A2, COL5A1, COL5A3, COL6A3, COL8A1, COL8A2, COLEC12, COMP, COPZ2, CORO1A, CORO2A, CORO6, CP, CPEB2, CPED1, CPQ, CPZ, CRTAC1, CSF2RB, CSPG4, CTHRC1, CTSB, CTSC, CTSH, CTSK, CTSS, CTSZ, CTTNBP2, CWH43, CXCL12, CXCL14, CXCR4, CYBB, CYFIP2, CYGB, CYP1B1, CYP24A1, CYP27A1, CYP39A1, CYP4V2, CYTH4, DDIT4, DDIT4L, DEGS2, DENND1C, DENND5A, DHX32, DIPK2A, DIXDC1, DLEC1, DMRT2, DNAJA4, DNASE1L3, DOC2B, DOCK10, DOK1, DPP4, DPT, DPY19L1, DPY19L3, DPYSL2, DPYSL3, DSE, DSTN, DUOX2, DUSP2, DUSP4, DUSP6, DYNC2LI1, DYNLL1, DYRK3, DYSF, DZIP1, EDIL3, EDNRB, EEF2K, EFEMP1, EFEMP2, ELK3, ELMO1, ELMO2, ELN, EMP3, ENDOU, ENO3, ENPP4, ENPP5, ENTREP1, EPB41L2, EPB41L4A, EPDR1, EPHB6, EPHX2, ETS1, ETV1, ETV4, ETV5, EVA1A, EXPH5, FABP3, FADS1, FADS2, FADS3, FAM114A1, FAM171A1, FAM180A, FAM3B, FAM78A, FAP, FARP1, FAT1, FAT2, FBLIM1, FBLN1, FBLN2, FBLN5, FBLN7, FBXO2, FCGR1A, FCGRT, FCMR, FERMT2, FERMT3, FES, FFAR2, FGF1, FGFBP1, FGFR1, FGFR3, FHL1, FHOD1, FHOD3, FIBIN, FKBP10, FKBP11, FLI1, FLRT2, FLT1, FNDC1, FNDC3B, FOLR2, FOS, FOSB, FOSL1, FOXF2, FOXN1, FOXP2, FST, FSTL3, FUT8, FXYD6, FYN, FZD1, FZD2, GALNT2, GATA3, GCAT, GCLC, GCNT1, GCNT2, GDPD2, GJA4, GJB5, GJB6, GLDN, GLIPR1, GLIPR2, GNAI1, GNB3, GNG11, GNG2, GPC3, GPC4, GPNMB, GPR180, GPR68, GPRC5B, GPRC5C, GPX8, GRHL3, GRK3, GRK5, GTF2A1L, GXYLT2, GZMK, H2AJ, HACD3, HAPLN1, HAPLN3, HAVCR1, HCLS1, HECTD2, HGF, HHIPL1, HIP1, HLF, HMOX1, HPN, HSPA2, HSPG2, HYAL1, ICAM2, ICOS, ICOSLG, IER5L, IGDCC4, IGF2, IGF2BP2, IGFBP2, IGFBP5, IGFBP6, IL12RB2, IL13RA2, IL18, IL18BP, IL18RAP, IL20RB, IL21R, IL2RA, IL33, IL38, IMPA2, INHBA, INPP5D, INPPL1, INSYN1, IQCJ-SCHIP1, IRAG2, IRF4, IRF8, ISL1, ISLR, ITGA10, ITGA11, ITGA4, ITGA5, ITGA7, ITGA8, ITGAX, ITGBL1, ITM2C, JUN, KANK1, KANK2, KAZALD1, KCNK1, KCNN1, KCTD12, KIF13A, KIF3C, KIRREL1, KLF4, KLK13, KLRG1, KRABD3, KRT23, LAMA4, LAMB1, LAMC1, LAPTM5, LAT2, LATS2, LCAT, LCP1, LEF1, LGALS1, LGALS7, LGR6, LHX8, LIF, LIMCH1, LIMK1, LIMS2, LMAN1, LMO4, LOXL3, LPAR1, LPAR3, LPGAT1, LPL, LRAT, LRRC75A, LRRC8C, LRRC8E, LRRN4CL, LSR, LTBP3, LTF, LYN, MAL, MAMLD1, MAN1C1, MAN2A2, MANSC1, MAP1S, MAP3K1, MAP3K8, MAP7D3, MAPKAPK2, MARCKSL1, MAST4, MCAM, MDFI, MEDAG, MEF2C, MEIS1, MEOX2, MFAP2, MFGE8, MGAT5B, MGLL, MGST1, MICAL1, MILR1, MISP, MITF, MLEC, MMP1, MMP11, MMP12, MMP13, MMP2, MMP3, MMP9, MOCOS, MOCS1, MOV10, MPDZ, MPEG1, MPP7, MPZL2, MSRB3, MUC13, MUC20, MUC4, MVB12B, MXRA8, MYBL1, MYH10, MYL9, MYLK, MZB1, NACC2, NAV1, NCF1, NCKAP1L, NDNF, NEDD4, NEK6, NES, NET1, NF1, NFATC2, NFATC4, NICOL1, NID1, NID2, NMB, NNT, NOL4L, NPL, NPPC, NPTX1, NR1H3, NRP1, NT5E, NTRK3, OAF, ODAM, OLFML1, OLFML3, P3H1, P3H2, P3H3, P4HA3, PACSIN1, PALD1, PALM2AKAP2, PAQR8, PARP15, PCDH17, PCDH18, PCDHGB1, PCOLCE, PDE3B, PDE4B, PDE7B, PDGFA, PDGFB, PDGFD, PDGFRA, PDGFRB, PDIA5, PDK4, PDZK1IP1, PGAP6, PHLDB1, PHLDB2, PIEZO2, PIK3CG, PIK3R3, PIK3R5, PKN1, PLA2G15, PLA2G4A, PLA2G4E, PLA2G4F, PLA2G7, PLAU, PLAUR, PLB1, PLCB2, PLCG2, PLEK, PLEKHA2, PLEKHA6, PLEKHG2, PLEKHO1, PLEKHO2, PLOD2, PLOD3, PLVAP, PLXNA2, PLXND1, PMEPA1, PMP22, PODXL, POF1B, POFUT2, PON3, POSTN, POU2AF1, PPM1H, PPP1CB, PPP1R16B, PPP2R5A, PRDX4, PRELP, PREX1, PRKACB, PRMT2IP, PRODH, PROM1, PRR5, PRRG4, PRSS35, PSTPIP1, PTP4A3, PTPN6, PTPN7, PTPRC, PTPRD, PTPRJ, PTPRU, PXDN, RAB13, RAB19, RAB31, RAB32, RAB3IL1, RAI14, RAP2A, RAPGEF3, RARRES1, RASA3, RASGRF2, RASGRP3, RASL12, RBPMS, RCN1, RCN3, RCOR2, RDX, RELN, RFTN1, RFTN2, RGCC, RGL1, RGL3, RGS10, RGS20, RGS3, RGS5, RHOBTB3, RHOH, RHOU, RHPN1, RNASEH2B, RNF157, ROBO4, ROR1, RORA, RUNX2, RUNX3, S100P, SAA1, SACK1B, SAMD4A, SAMSN1, SASH3, SATB2, SCARA5, SDC2, SDC3, SDF2L1, SDK2, SDR16C5, SEL1L3, SELENBP1, SELPLG, SEMA3C, SEMA6D, SEMA7A, SEPTIN6, SERPINB13, SERPINE1, SERPING1, SERPINH1, SESN1, SFMBT2, SFRP2, SFRP4, SGCE, SGK1, SH2D5, SH3KBP1, SH3PXD2A, SH3PXD2B, SH3RF2, SIPA1, SIX1, SLAMF7, SLC11A1, SLC12A7, SLC14A1, SLC16A11, SLC16A14, SLC16A3, SLC16A5, SLC22A4, SLC23A2, SLC24A3, SLC25A27, SLC2A10, SLC2A5, SLC37A2, SLC39A10, SLC39A14, SLC39A6, SLC41A2, SLC43A2, SLC43A3, SLC46A3, SLC4A7, SLC68A1, SLC7A6, SLCO2B1, SLIT3, SMPDL3A, SMYD4, SNAI1, SNX10, SORBS2, SORCS1, SOSTDC1, SOX9, SPECC1, SPHKAP, SPI1, SPOCK2, SPON2, SPP1, SPRY1, SRM, SRPX2, ST6GAL1, ST6GALNAC4, STAB1, STARD13, STARD3NL, STC1, STIM2, STK10, SULF1, SUSD2, SYNE3, SYTL2, SYTL5, TACC1, TAGLN, TBC1D1, TBKBP1, TBX2, TBX20, TBX3, TCF4, TCIRG1, TDRP, TEAD2, TECPR1, TENM3, TENM4, TENT5B, TESC, TESPA1, TGFB1I1, TGM2, THBS1, THBS2, THEM5, THY1, TINAGL1, TIPARP, TLE4, TLR1, TLR7, TM4SF18, TMC6, TMCC2, TMEM119, TMEM132A, TMEM184B, TMEM205, TMEM26, TMEM40, TMEM45A, TMEM59L, TMEM71, TMEM86A, TMPRSS11B, TMPRSS11D, TMTC1, TNFRSF17, TNFRSF1B, TNIK, TPM1, TPM2, TRAM2, TRPV2, TSPAN12, TTC34, TWF2, TXNDC5, TYROBP, UACA, UCHL1, UNC5B, VASH1, VAV1, VCAM1, VIPR1, VMO1, VSIG4, WAS, WDFY4, WDR6, WDR62, WIF1, WIPF1, WNT5B, WSB1, YIF1B, ZEB2, ZNF185, ZNF827, ZYX
